Paper: PMC6678570
Gene lists read by software from the paper's tables and supplementary files (Rummagene). Names were converted to human gene symbols, whatever the organism studied; row order is not kept.

Column: cancers-11-00890-s001.xlsx-Sheet1-Table_S1_All_245_differentially_expressed_genes_detected_in_meningiomas_with_high_AGR2_expression
Caption: Click here for additional data file
Genes (234): ARHGAP28, FMO2, COL8A1, KIF23, PAQR5, PM20D2, ZIC1, CLIC5, BTNL9, PLEKHG4B, H2BC5, GRB14, ADAM22, DCLK1, TCERG1L, MFAP4, PPIF, MN1, AUTS2, PLXNA2, PAPPA, DDAH1, PLSCR4, KCNK5, MAP3K5, NRP2, B4GALT1, HEPH, SCUBE3, SLC44A1, ARNT2, SLC16A9, PRKG1, H2AC19, SH3BGRL2, TEK, CALB1, SLC39A14, ALG6, SEC14L2, PANK1, DMD, SLC1A4, PLP1, SPP1, IGFBP5, PAG1, C1QTNF1, NLGN1, ROR1, FBXO32, NEFL, MRAP2, GALNT12, DSC2, MEDAG, SMAD9, CHMP4C, GPR83, AGTR1, OLAH, ADAMTSL3, RUNX1T1, KLRC3, CCL28, SSTR2, TNIK, GAP43, KCNT2, ADGRL2, SERTM1, NID1, SLC6A6, LOC102724334, ANGPT2, SORL1, SLPI, FREM1, EPHA7, PSAT1, SIPA1L2, SH3BP4, COXFA4L2, GJA3, CA3, EGLN3, EBF1, PLXNA4, APOLD1, HEY1, IGDCC4, LTBP1, CDKN2A, SLC22A23, RELN, BOC, RBP4, SLC7A11, PGCKA1, CDH5, CD200, CCND1, ADAMTS17, CLEC2B, EPS8L2, ADAMTS5, ZC2HC1C, ALDOA, IQCJ-SCHIP1, H2BC12, MATN2, CTSV, MYO1B, PPARGC1A, RCN1, SPAG4, FGL2, CLIC3, NALCN, COL18A1, PLPP3, CFH, NTN1, FREM2, ALPL, PLEKHA6, SFRP1, FRY, ERO1A, NAV1, LUM, SYTL5, GFPT2, UCHL1, ID4, MYO5B, C14orf39, TGFB3, ATP8B1, LEPR, TCEAL2, GFRA1, KCNMA1, TMTC4, H4C8, PODN, H2BC21, GCNT2, RETREG1, PDE3A, NEXN, ROBO1, GDF15, PRKAA2, CYSLTR1, CKS2, MFAP5, SCARA5, FZD7, HACD1, RSPO3, KCNJ8, NT5E, OLFM4, SCARB1, CYP1B1, ELOVL2, LRRN1, SCD, PDGFD, LIMCH1, H2BC9, PVALB, RNASE1, GATA3, ZNF521, CNTN4, SLC6A13, TIMP3, PLCB4, CPA4, AGR2, SAMD12, DOCK9, ATP1A2, MRO, MGP, GSTM5, RAPGEF5, PIP5K1B, TRIM2, MT1M, ARHGAP20, CACNA1D, ITPR1, PRRX1, SYTL2, WNT6, GDAP1, MYLK, DSC3, PPFIBP1, RASGRF2, PDK1, DLL1, EPCIP, DOK5, ABCC9, AHCYL2, SYNPO2, PCDHB2, DSG2, DISP2, HOPX, MYLK4, BCAR3, BEAN1, CYP4B1, ADAMTS15, AR, KALRN, ESYT3, TBC1D9, CDON, H1-2, PCLAF, TMEM108, SRPX, FRRS1L, PXDN, LAMA1, KRT18, MAPK4, VTN

Column: cancers-11-00890.nxml--Gene
Caption: of the clinical relevance of the selected genes and their references were included in **Table 3**  Clinically relevant deregulated cancer-related genes identified in AGR2 high meningiomasUpregulatedABCC9 (also known as SUR2)ALDOACCND1CDKN2APSAT1RCN1RELNANGPT2KLRK1LAMA1SPP1HEY1DownregulatedARCDH5GALNT12
Genes (14): PSAT1, KLRK1, RELN, ALDOA, CCND1, ANGPT2, CDKN2A, RCN1, CDH5, GALNT12, SPP1, AR, HEY1, LAMA1
